Source: Rummagene, which extracts columns of genes from supplementary tables. Genes are given as human symbols even where the study used another organism, and not in the table's order.

Genes (38): AANAT, APOE, ASMT, BMAL1, BMAL2, CLOCK, CRY1, CRY2, CSNK1D, CSNK1E, DBP, DDC, FXR2, GNB3, HLF, HTR2A, MTNR1A, MTNR1B, NOS1, NPAS2, NR1D1, NR1D2, NTRK2, OPN4, PDE4D, PER1, PER2, PER3, PPARGC1B, RARA, RORA, RORC, RXRA, TEF, THRA, THSD4, TIMELESS, TPH1
Column: pi-11-345-s001.xlsx-DSPS_Phenotype_Meta-Analysis-Unnamed_6; pi-11-345-s001.xlsx-BALM_Meta-Analysis-BALM_PHENOTYPE
Caption: to sample stratification (Figure 1). The ancestry influence on allele frequencies is summarized in **Supplement 1**  Supplement 1

Genes (36): AANAT, ASMT, BHLHE40, BHLHE41, BMAL1, CLOCK, CRY1, CRY2, CSNK1D, CSNK1E, DBP, DDC, FMR1, FXR2, GNB3, GSK3A, GSK3B, HLF, MAP2K5, MTNR1A, MTNR1B, NFIL3, NPAS2, NR1D1, NR1D2, OPN4, PER1, PER2, PER3, PPARGC1B, RORA, RORC, RXRA, TEF, TIMELESS, TPH1
Column: pi-11-345-s001.xlsx---set_for_DSPS_in_DSPS_sample---SET_test_for_DSPS-case-control_participants_dominant_logistic_model_for_DSPS_phenotype_with_10K_permutations; pi-11-345-s001.xlsx---set_for_DSPS_in_SleepClin---SET_test_for_Sleep_Clinic_participants_dominant_logistic_model_for_DSPS_phenotype_with_10K_permutations; pi-11-345-s001.xlsx---set_for_BALM_in_DSPS_sample---SET_test_for_DSPS-case-control_participants_dominant_linear_regression_model_for_BALM_phenotype_with_10K_permutations; pi-11-345-s001.xlsx---set_for_BALM_in_SleepClin---SET_test_for_Sleep_Clinic_participants_dominant_linear_regression_model_for_BALM_phenotype_with_10K_permutations; pi-11-345-s001.xlsx---set_for_Horne-Ostberg_MES---SET_test_for_DSPS-case-control_participants_dominant_linear_regression_model_for_Horne-Ostberg_MES_phenotype_with_10K_permutations
Caption: to sample stratification (Figure 1). The ancestry influence on allele frequencies is summarized in **Supplement 1**  Supplement 1

Paper: PMC4225198
